Paper: PMC8028707 (part 3 of 5)
Gene lists read by software from the paper's tables and supplementary files (Rummagene). Names were converted to human gene symbols, whatever the organism studied; row order is not kept.

Column: 12864_2021_7505_MOESM1_ESM.xlsx-Supp_T4_archaic_modern_human-Unnamed_4
Genes (1769): A1BG, AARD, AASS, ABAT, ABCA13, ABCA4, ABCA5, ABCA7, ABCB9, ABCC1, ABCC12, ABCC2, ABCG8, ABHD1, ABI3BP, ABL1, ABTB2, ACAD10, ACAD8, ACCSL, ACSS1, ACTL10, ACTN3, ACVR1C, ACYP2, ADAM18, ADAM28, ADAM32, ADAM7, ADAMDEC1, ADAMTS17, ADAMTS8, ADGRA2, ADGRD2, ADGRE2, ADGRE3, ADGRF1, ADGRG4, ADGRL1, ADGRV1, ADPRM, ADPRS, ADRA2C, AGAP3, AGRN, AGT, AHNAK, AJM1, AKAP1, AKAP14, AKAP3, AKAP4, AKAP6, AKAP9, AKNAD1, AKT2, ALAS1, ALAS2, ALDH16A1, ALDH3A2, ALDH3B2, ALG3, ALG6, ALG9, ALKAL1, ALKBH6, ALPK1, AMBRA1, AMDHD2, AMER2, AMPD2, ANGPTL8, ANK1, ANKK1, ANKRD13B, ANKRD24, ANKRD31, ANKRD34C, ANKRD65, ANKS1A, ANOS1, ANTXR2, AP2A1, AP3D1, AP5B1, APC2, APEX2, APLP2, APMAP, APOM, ARAP1, ARCN1, ARF5, ARFIP2, ARHGAP30, ARHGAP39, ARHGAP4, ARHGAP40, ARHGAP45, ARHGEF11, ARHGEF18, ARHGEF2, ARHGEF25, ARHGEF39, ARID4A, ARMC5, ARMC6, ARMCX6, ARNT, ARRB1, ARRDC5, ART3, ASB16, ASMTL, ASPDH, ASPM, ASXL3, ATAD5, ATIC, ATM, ATOH1, ATP10D, ATP13A3, ATP1A3, ATP2C2, ATP5F1E, ATP5MF-PTCD1, ATP6V0B, ATP8B1, ATP8B4, ATRIP, ATRNL1, ATRX, ATXN1, ATXN3L, ATXN7L2, ATXN7L3, AUP1, AVL9, AVPR2, B4GALNT1, B4GALNT2, B4GALT2, BANK1, BATF2, BCAT1, BDNF, BEND2, BEST2, BICC1, BKGD, BLTP3A, BMP2K, BNC1, BNC2, BOD1L1, BOP1, BORCS8, BORCS8-MEF2B, BPGM, BPIFA3, BPIFB4, BRCA2, BRD10, BRD3, BRD8, BRF2, BRS3, BST1, BTBD17, BTC, BTNL3, BTNL8, BTNL9, C10orf62, C11orf71, C11orf86, C12orf56, C12orf60, C14orf180, C16orf86, C16orf96, C19orf44, C1QC, C1QTNF12, C1QTNF5, C1R, C1RL, C1S, C1orf116, C1orf141, C1orf167, C1orf226, C1orf87, C20orf144, C2CD4D, C2orf69, C2orf81, C3orf49, C3orf62, C6orf47, C8orf82, CA11, CA9, CACHD1, CACNA1D, CACNA1S, CADPS2, CALCOCO2, CALD1, CALML4, CALML6, CAMK1, CAMSAP2, CAMTA1, CAPG, CAPN10, CAPN14, CAPN15, CAPN5, CAPS, CARD10, CARD14, CARD6, CARM1, CASKIN1, CASKIN2, CASP12, CASQ2, CATSPER3, CATSPERE, CATSPERZ, CAVIN3, CC2D1A, CC2D1B, CCDC149, CCDC158, CCDC163, CCDC183, CCDC186, CCDC24, CCDC40, CCDC57, CCDC62, CCDC85C, CCDC87, CCDC88B, CCDC97, CCER1, CCER2, CCL26, CCNB3, CCNP, CCP110, CCS, CD101, CD180, CD1D, CD244, CD27, CD300LF, CDC14A, CDC42BPG, CDCA2, CDH16, CDH23, CDH9, CDHR2, CDK3, CDK5RAP1, CDKL1, CDKL2, CDKL3, CDKN1C, CEACAM7, CELA1, CELA2A, CELA2B, CELSR3, CEMP1, CENPT, CEP128, CEP19, CEP192, CEP295, CEP57L1, CERKL, CERS4, CES3, CES5A, CFAP119, CFAP157, CFAP20DC, CFAP300, CFAP61, CFAP68, CFAP74, CFAP77, CFAP91, CFAP92, CFAP95, CFH, CFL1, CFLAR, CFTR, CGREF1, CHADL, CHCHD3, CHCHD4, CHD6, CHI3L2, CHL1, CIB1, CIBAR1, CILP, CIMAP1D, CIMAP2, CIMIP2A, CIPC, CIRBP, CIROZ, CISD3, CIT, CLCN5, CLIP2, CLN6, CLSPN, CLSTN1, CLSTN2, CLSTN3, CMTM2, CNGA1, CNGA3, CNNM2, CNPPD1, CNPY3, CNST, COBLL1, COCH, COG4, COG8, COL10A1, COL15A1, COL18A1, COL21A1, COL23A1, COL27A1, COL28A1, COL4A2, COL8A2, COPS4, COQ2, COQ8A, CORIN, CORO1B, CORO6, CORO7, CORO7-PAM16, COX6B2, COX7B, CPAMD8, CPNE1, CPQ, CPSF1, CPSF4, CRADD, CRB1, CRB2, CREBBP, CRIM1, CRISPLD2, CRPPA, CRTAC1, CRTAP, CRYBA4, CRYBG2, CRYGN, CRYZL1, CSGALNACT1, CSKMT, CSNK1G2, CSNK2B, CSRNP2, CST11, CST7, CSTL1, CTNND1, CTRL, CTSF, CTTNBP2, CUZD1, CX3CR1, CXorf65, CYB561D1, CYB5R2, CYGB, CYLC1, CYSRT1, DAW1, DBP, DCBLD2, DCHS2, DCLRE1A, DCTN2, DCTN4, DCUN1D2, DDI2, DDX24, DDX25, DDX49, DEAF1, DECR2, DEFB118, DEFB119, DEMA1, DENND1A, DENND1B, DENND4C, DFFA, DHODH, DHRS2, DHRS7B, DHX37, DIS3L, DISC1, DIXDC1, DKK4, DLAT, DMAC2L, DMP1, DNAAF1, DNAH1, DNAH11, DNAH17, DNAH2, DNAH5, DNAH9, DNAI2, DNAJB12, DNAJC14, DNAJC22, DNAJC28, DNAJC4, DNHD1, DOCK10, DOCK2, DOCK4, DOCK6, DOCK8, DONSON, DPH2, DPP10, DPP8, DPP9, DPPA2, DQX1, DRC12, DRC7, DRD4, DSCAM, DSG2, DSG3, DUOX2, DVL2, DYM, DZIP1, E2F4, E2F8, ECE2, EDF1, EEA1, EEF1D, EFCAB5, EFCAB6, EFCC1, EFEMP2, EGFLAM, EGR4, EIF2AK4, EIF2B5, ELAPOR1, ELF4, ELMO2, ELMOD1, ELSPBP1, EMC10, EMG1, EMILIN2, EML2, EML5, ENAM, ENDOV, ENKD1, ENPP4, ENTPD4, ENTPD8, ENTREP2, EOGT, EPB41L3, EPB41L4A, EPHA2, EPPK1, EPS8L1, EPS8L2, ERBB3, ERCC6, ERI2, ERICH1, ERICH6, ESCO2, ESR2, ESRRA, ETS2, EVPL, EXD3, EXOC3L1, EXOSC10, EXOSC3, EXPH5, F2RL3, FABP12, FABP4, FAM110A, FAM149A, FAM171A1, FAM174B, FAM174C, FAM185A, FAM186B, FAM193A, FAM217A, FAM221B, FAM222B, FAM227B, FAM228B, FAM47A, FAM47E, FAM47E-STBD1, FAM53A, FANCM, FAT3, FAU, FBLIM1, FBLN1, FBLN2, FBN2, FBP1, FBXL13, FBXW8, FCAMR, FCER1A, FCMR, FCRL1, FCSK, FDXACB1, FDXR, FES, FEZ1, FGF7, FGG, FHOD1, FLACC1, FLT3LG, FNDC1, FNIP1, FOXO4, FPGT, FPGT-TNNI3K, FRAS1, FREM1, FREM3, FRMPD1, FRY, FSD1L, FSTL1, FUT5, FUZ, G6PD, GAA, GAB2, GABRB3, GABRE, GABRG3, GALNT10, GALNT6, GARIN3, GART, GAS2L3, GBP5, GBP6, GCC1, GCKR, GCNT4, GDF2, GDPD5, GDPGP1, GFRA2, GGA2, GGA3, GGN, GHDC, GINM1, GIPR, GJD3, GK2, GLB1, GLB1L2, GLB1L3, GLI2, GLI4, GMPR2, GNAS, GOLGA7B, GORASP1, GP6, GPAM, GPANK1, GPKOW, GPNMB, GPR153, GPR156, GPR4, GPR50, GPR55, GPR62, GPRC5B, GPRIN1, GREB1, GRIK5, GRIN2C, GRM2, GRM7, GRSF1, GSDMC, GSK3A, GTF3C5, HABP2, HARS1, HARS2, HAUS2, HAUS3, HBE1, HBG2, HCN4, HCRT, HECTD3, HEMK1, HEPACAM2, HEPHL1, HIF1A, HINT2, HIP1R, HIRIP3, HIVEP2, HIVEP3, HLA-DRB5, HMCN1, HMCN2, HNF4A, HOGA1, HOMER3, HOOK2, HOXC11, HPS1, HRC, HRH4, HRNR, HSD17B13, HSF1, HSH2D, HSPB6, HTATSF1, HTR3E, HTRA2, HUS1, HVCN1, HYAL4, HYLS1, ICAM3, ICE2, IDO1, IFNK, IGFN1, IGSF10, IGSF21, IGSF22, IL16, IL17RC, IL17RE, IL23R, IL24, IL27RA, IL2RG, IL3, IL38, IMPG2, INO80B, INO80E, INSC, INSYN2B, IPO13, IPO5, IQCK, IQCN, IQGAP3, IRAK2, IRGQ, ISG15, ISLR2, ITGA10, ITGA5, ITGA7, ITGA8, ITGA9, ITGAM, ITGB2, ITGB8, ITIH6, ITK, ITPR1, ITPRID1, ITSN2, IZUMO4, JDP2, JMJD7-PLA2G4B, JOSD2, JPH3, JUND, KALRN, KANK3, KANSL1, KAT6A, KATNB1, KCNH3, KCNIP1, KCNJ8, KCNK4, KCNMB1, KCNRG, KCNV2, KCTD18, KDM8, KEAP1, KHK, KIAA0586, KIAA0930, KIF13B, KIF15, KIF18B, KIF19, KIF26B, KIF4B, KIF7, KIFC2, KIRREL3, KL, KLC1, KLF8, KLHDC2, KLHDC4, KLHL28, KLHL3, KLHL33, KLHL35, KLLN, KMT5C, KNL1, KNOP1, KNTC1, KPNA5, KREMEN1, KRT23, KRT31, KRT34, KRTAP10-10, KRTAP17-1, KRTAP19-4, KRTAP19-5, KRTAP22-2, KRTAP6-3, KSR1, L1CAM, L3MBTL2, LAMA1, LAMA3, LAMA5, LAMB1, LAMB2, LAMB4, LAMC2, LAMC3, LAX1, LCE3A, LCN12, LDHD, LEKR1, LENG1, LETMD1, LIMCH1, LIMK1, LLGL1, LLGL2, LMNTD2, LMOD3, LONRF2, LOXL3, LPCAT3, LPIN3, LRGUK, LRP11, LRP1B, LRP4, LRRC14, LRRC18, LRRC24, LRRC3, LRRC42, LRRC4B, LRRC56, LRRC58, LRRC61, LRRC71, LRRIQ3, LRRK1, LTBP2, LY9, LYNX1, LYPD5, LYPD8, LYRM7, LYSMD1, LYST, MACROH2A1, MAGEB18, MAGEC3, MAGED1, MAGI1, MAGT1, MALRD1, MAMDC4, MAN1B1, MAP2, MAP3K8, MAP4, MAP4K1, MAP7D3, MAPK7, MAPKBP1, MATCAP1, MBD6, MCC, MCEMP1, MCPH1, MCRS1, MCUR1, MDN1, MED26, MED7, MEF2B, MEIS1, MEPCE, MEPE, MESP1, METTL4, MFAP4, MFGE8, MFHAS1, MFRP, MFSD1, MFSD12, MGP, MICAL3, MIEF1, MIS18BP1, MKRN2, MLLT6, MMACHC, MMP26, MNMIP1, MOB3A, MOB3B, MOCOS, MOGAT3, MOGS, MORC1, MORC4, MORN1, MORN4, MPDZ, MPHOSPH9, MPP1, MPP3, MPRIP, MRNIP, MROH2A, MROH5, MRPL49, MRTFA, MTHFD1L, MTHFD2L, MTSS2, MTUS1, MTX2, MUC12, MUC16, MUC17, MUC6, MUS81, MUTYH, MVB12A, MXD4, MXRA5, MXRA7, MYH10, MYLK4, MYO10, MYO15B, MYO18B, MYO1A, MYO1D, MYO9A, MYO9B, MYOM3, MYPOP, MZB1, N4BP2, NAA25, NAALADL1, NACA, NAGLU, NAPEPLD, NASP, NAV1, NBEAL1, NCAN, NCBP2L, NCF4, NCOA6, NCOR1, NDC80, NDST2, NDUFA11, NDUFA3, NDUFS6, NEB, NECAB3, NECTIN3, NEK6, NEMF, NES, NEXMIF, NFASC, NFATC3, NFKBIB, NGEF, NHEJ1, NHERF4, NHLRC2, NHLRC4, NIBAN2, NINL, NIPAL1, NIPBL, NKAPD1, NKX2-3, NLGN2, NLRP1, NLRX1, NMBR, NME4, NME9, NMRK1, NMUR1, NOL7, NOP14, NOS1AP, NOS2, NOTCH1, NOTCH2, NOTO, NOXA1, NPFFR2, NPHP4, NPR3, NPSR1, NR3C2, NRAP, NRK, NSD2, NSDHL, NSUN3, NT5C1B, NT5C1B-RDH14, NT5C2, NT5DC1, NTF3, NTN3, NUDT22, NUP155, NUP210, NUP210L, NUP85, NWD1, NYAP1, OARD1, OBI1, OBSCN, OBSL1, ODAD3, OGG1, OOSP2, OPA1, OPA3, OPLAH, OR10K2, OR10R2, OR13C4, OR13F1, OR14C36, OR14K1, OR1A2, OR1G1, OR1I1, OR1J4, OR1N1, OR2A5, OR2J1, OR2J2, OR2T11, OR2W3, OR2Y1, OR4D1, OR4K2, OR4L1, OR51B4, OR51I2, OR52B6, OR52E1, OR52J3, OR52N1, OR6N1, OR6P1, OR6Q1, OR6V1, OR9Q1, ORMDL2, OSCAR, OTOF, OTOG, OTOGL, OXGR1, P2RY10, P3H1, PA2G4, PADI2, PALB2, PALLD, PALM3, PANK4, PAPPA2, PAQR3, PARD3B, PARD6A, PARP15, PASD1, PATE4, PAX3, PAX8, PC, PCBD2, PCBP3, PCBP4, PCCB, PCDH15, PCDH8, PCDHGA1, PCDHGA10, PCDHGA11, PCDHGA12, PCDHGA2, PCDHGA3, PCDHGA4, PCDHGA5, PCDHGA6, PCDHGA7, PCDHGA8, PCDHGA9, PCDHGB1, PCDHGB2, PCDHGB3, PCDHGB4, PCDHGB6, PCDHGB7, PCDHGC3, PCDHGC4, PCDHGC5, PCF11, PCNX2, PCNX4, PCSK4, PDCD7, PDE1C, PDF, PDHA2, PDHX, PDIA5, PDZD8, PEAK1, PEAK3, PER3, PERM1, PEX11G, PFKP, PGBD3, PGLYRP3, PGPEP1L, PHACTR4, PHETA1, PHF11, PHF20, PHF20L1, PHF23, PHKA2, PHKG2, PHLDB1, PHPT1, PI4K2A, PI4KA, PIEZO2, PIGL, PIGQ, PIGX, PIH1D2, PIK3C2B, PIK3CD, PIMREG, PINK1, PINLYP, PITPNM3, PITRM1, PKD1L1, PKD1L2, PKHD1, PLA2G15, PLA2G4B, PLCG1, PLCH2, PLCL1, PLCXD1, PLD2, PLEC, PLEKHA5, PLEKHG6, PLEKHH2, PLEKHN1, PLG, PLIN4, PLXNB3, PNPLA7, PODNL1, PODXL, POGZ, POLB, POLI, POLN, POMGNT2, PPFIA3, PPFIBP2, PPM1A, PPP1R12C, PPP1R17, PPP1R35, PPP2R3A, PPP4R4, PPRC1, PRAME, PRB4, PRCD, PRDM14, PREB, PREX2, PRG4, PRKCSH, PROB1, PROK1, PROSER3, PRP4K, PRPF40B, PRR30, PRR4, PRRC2A, PRRT4, PRSS53, PRUNE2, PSAP, PSD2, PSKH1, PSMB10, PSMB4, PSMD1, PSMD5, PSMD8, PSMD9, PTCD1, PTCRA, PTEN, PTPN13, PTPRCAP, PTPRZ1, PTRH1, PUM3, PUS3, PXDNL, PYCR1, PYGM, PYROXD2, QTGAL, R3HCC1L, RAB11FIP1, RAB37, RABL6, RAET1E, RALGAPA2, RANBP3, RARRES1, RASGRP2, RAVER2, RBBP5, RBBP8NL, RBFA, RBL1, RBL2, RBM12B, RBM14-RBM4, RBM23, RBM4, RBM46, RBP5, RC3H2, RCBTB1, RCE1, RECQL4, RECQL5, REEP6, RELN, REPS1, RETNLB, RETREG2, RFX8, RFXANK, RGS9, RGSL1, RHD, RHOF, RIF1, RIN2, RLF, RNF133, RNF148, RNF19B, RNF208, RNF213, RNF215, RNF222, RNF224, RNF26, RNF40, RNPEP, RORC, RP1, RP1L1, RPH3A, RPL13A, RPL14, RPN2, RPS11, RPS6KA2, RPS6KB2, RPTN, RREB1, RSPH6A, RSRP1, RTF2, RTL9, RTN4, RTN4RL1, RTP1, RUBCNL, RUSF1, RXFP3, S1PR5, SAC3D1, SACS, SANBR, SARM1, SARNP, SARS2, SART1, SASH3, SAXO4, SAXO5, SAXO6, SBNO2, SCARA5, SCARB2, SCGB1D2, SCML1, SCNM1, SCPEP1, SCRIB, SCUBE1, SDF4, SDK1, SEC22A, SEMA3A, SEMA4B, SEMG1, SEMG2, SERPINA10, SERPINB10, SERPINB11, SERPINB2, SERPIND1, SETDB2, SFPQ, SFXN2, SFXN4, SGMS1, SGSH, SH2D4A, SH3BGR, SH3BP1, SH3D19, SH3PXD2B, SH3RF3, SHANK2, SHC2, SHPRH, SHROOM2, SHROOM4, SIGLEC15, SIK1, SIRAL1, SIRAL2, SIRPD, SIRT2, SIRT5, SKAP2, SKOR1, SLC12A7, SLC15A5, SLC1A6, SLC22A1, SLC22A14, SLC23A1, SLC23A3, SLC25A34, SLC25A45, SLC26A11, SLC26A3, SLC26A5, SLC26A6, SLC26A7, SLC26A9, SLC29A2, SLC2A11, SLC2A5, SLC2A7, SLC30A2, SLC34A3, SLC35E1, SLC35E2B, SLC35G1, SLC38A6, SLC3A1, SLC44A3, SLC45A4, SLC46A1, SLC47A2, SLC5A11, SLC5A2, SLC5A5, SLC68A1, SLC6A9, SLC75A1, SLC7A7, SLC9A5, SLC9B2, SLC9C2, SLC9D1, SLCO4A1, SLF1, SLX9, SMARCD1, SMC4, SMC6, SMCR8, SMG1, SMG6, SMIM3, SMIM43, SMIM5, SMPDL3B, SNAP29, SNAPC4, SNN, SNTA1, SNX13, SNX15, SNX19, SNX29, SON, SOX12, SPACA1, SPAG17, SPATA16, SPATA3, SPATA6L, SPEG, SPEM1, SPEM2, SPG11, SPI1, SPMIP2, SPMIP4, SPPL2C, SPRED3, SPRTN, SPTA1, SPTAN1, SPTBN2, SPTBN5, SRPK3, SRR, SRRM5, SS18L1, SSH2, SSUH2, ST3GAL3, ST3GAL6, STARD10, STARD3, STARD8, STARD9, STAU2, STIM1, STK10, STK11IP, STRN3, STX16, STX3, STXBP3, SUGP2, SULT1B1, SUN3, SUPT6H, SV2C, SVOPL, SYNE1, SYNE2, SYNE4, SYNM, SYT3, SYT6, SYTL3, SYVN1, TAB1, TAC3, TACC1, TAF1C, TAF1D, TAF7L, TAMM41, TAOK2, TAPBPL, TARBP1, TAS2R14, TAS2R30, TAS2R40, TAS2R7, TAS2R8, TAS2R9, TATDN2, TBC1D19, TBC1D24, TBC1D8B, TBC1D9B, TBCD, TBXT, TCAP, TCHHL1, TCIRG1, TCTN1, TCTN2, TEC, TECTA, TEFM, TEKT2, TEKT5, TEKTIP1, TEKTL1, TESK2, TEX14, TEX15, TEX2, TEX264, TEX28, TF, TFEC, TFF2, TFF3, TFPT, TG, TGFB1, TGIF1, TGM5, TGM6, TGM7, THADA, THAP1, THBS1, THRAP3, THSD1, THSD7A, THYN1, TICRR, TIGD7, TIMM10B, TIMM9, TINF2, TIPE3, TJP1, TKTL1, TLK2, TM7SF2, TMA7, TMC4, TMCO5A, TMEM120B, TMEM156, TMEM168, TMEM179, TMEM208, TMEM220, TMEM221, TMEM232, TMEM233, TMEM278, TMEM40, TMEM43, TMEM52, TMEM71, TMEM80, TMEM81, TMEM82, TMEM86A, TMEM8B, TMEM94, TMOD4, TMPRSS2, TMTC4, TMUB1, TMUB2, TNFRSF1A, TNFRSF4, TNIP1, TNIP3, TNNI3K, TNS1, TNS3, TOE1, TOGARAM1, TOGARAM2, TOM1, TOP1MT, TOP3A, TOP6BL, TOPBP1, TPBGL, TPM2, TPO, TPPP3, TPR, TPRA1, TRAFD1, TRAPPC3L, TRAPPC5, TREH, TRIM13, TRIM27, TRIM47, TRIM5, TRIM59, TRIM65, TRIM67, TRPM4, TRPM5, TRPV4, TRPV5, TSGA10IP, TSNARE1, TSNAXIP1, TSPAN16, TSPEAR, TSPYL6, TSSK1B, TTC16, TTC19, TTC21A, TTC23, TTC29, TTF1, TTLL6, TUBB1, TUBB4B, TXLNB, TXNDC11, TXNL4A, UACA, UAP1L1, UBE2J2, UBQLN3, UBR2, UFL1, UGGT2, UGT1A10, UGT1A4, UGT1A5, UGT1A6, UGT1A7, UGT1A8, UGT1A9, UHRF1, ULBP1, UMOD, UNC13B, UNC13D, UNC5CL, UNC80, UNK, UPK3A, UPP2, UQCC3, URB1, UROD, USF1, USH1C, USP19, USP20, USP25, USP28, USP31, USP34, USP35, USP4, USP43, USPL1, UTP3, UTS2, UVRAG, VCAN, VEGFB, VKORC1, VMA12, VMAC, VPS13C, VPS26B, VPS35L, VPS4A, VPS72, VTN, VWA3B, VWA5A, VWDE, VXN, WBP1, WDFY4, WDPCP, WDR27, WDR43, WDR81, WDR87, WDR93, WDR97, WFS1, WHRN, WIPI2, WIZ, WNK1, WRN, XIRP2, XKR8, XRCC1, XYLB, YARS2, YIPF2, ZAN, ZBED11, ZBED6, ZBED8, ZBTB11, ZBTB24, ZBTB38, ZBTB7C, ZC3H11A, ZC3H11D, ZC3H13, ZC3H3, ZC3H4, ZC3H6, ZCCHC13, ZDBF2, ZDHHC1, ZFHX2, ZFHX4, ZFP28, ZFP41, ZFPM2, ZFTRAF1, ZHX3, ZKSCAN5, ZNF106, ZNF112, ZNF135, ZNF154, ZNF16, ZNF177, ZNF197, ZNF214, ZNF215, ZNF229, ZNF257, ZNF263, ZNF280C, ZNF283, ZNF347, ZNF385B, ZNF398, ZNF407, ZNF428, ZNF436, ZNF451, ZNF471, ZNF497, ZNF521, ZNF546, ZNF551, ZNF559-ZNF177, ZNF594, ZNF619, ZNF620, ZNF630, ZNF638, ZNF644, ZNF646, ZNF660, ZNF668, ZNF683, ZNF687, ZNF704, ZNF750, ZNF766, ZNF83, ZNHIT2, ZNRF1, ZP4, ZSCAN1, ZSWIM8, ZZEF1

Column: 12864_2021_7505_MOESM1_ESM.xlsx-Supp_T4_archaic_modern_human-Unnamed_5
Genes (603): AARD, ABCF3, ABCG4, ABHD1, ACAD8, ACAP3, ACTG1, ADAM7, ADAMDEC1, ADD1, ADPRM, AGT, AIRE, ALDH1B1, ALKAL2, ALX3, AMBN, AMDHD2, AMIGO3, ANAPC15, ANGPTL6, ANKRD2, ANKRD34C, ANKRD46, AP2M1, APC2, APCDD1, APMAP, ARHGEF15, ARHGEF25, ARL14EPL, ARL6IP1, ARMC5, ASB12, ASGR1, ATG16L2, ATG4D, ATMIN, ATP1A3, ATP6AP1, ATP6V0C, ATP8B2, ATXN7L3, B4GALNT1, B4GALT2, BARHL1, BCKDHB, BEST2, BHLHE40, BMI1, BOD1, BSDC1, BTC, C10orf71, C14orf93, C19orf81, C1QTNF6, C1orf226, C3orf18, CA11, CALM1, CBARP, CBX2, CBX4, CBX6, CCK, CCNQ, CCS, CCT5, CD151, CD207, CD53, CD69, CD81, CDC27, CDK5RAP3, CDT1, CDV3, CEL, CENPM, CENPW, CEP19, CEP41, CEP57L1, CHADL, CHAMP1, CHRAC1, CHRNB2, CHRND, CHRNE, CHRNG, CHST10, CIBAR2, CIDEB, CIP2A, CLDN19, CLEC12B, CLN8, CLXN, CNP, CNTN2, COL10A1, COL18A1, COL6A1, CPA1, CPNE7, CRACR2B, CRELD2, CRIP2, CRYAB, CSDC2, CSN2, CSNK2B, CSRP2, CST7, CTU2, CXCL14, CYB5R2, CYLC1, CYP11B1, DAZAP1, DBP, DCN, DCTN4, DEFB1, DEFB116, DHPS, DHRS2, DHX58, DMAC2, DMPK, DMRT3, DMRTA2, DMWD, DNAJC22, DNMT3L, DOK1, DOLPP1, DSG3, DUSP15, DUT, DVL2, E2F6, ECI2, ECRG4, EEF2, EFCC1, ELOB, EMC10, EMC2, ENC1, ENGASE, ENO2, ENPP7, ENTPD2, ENTPD8, EOMES, EPOR, EPX, ERCC2, ERVFRD-1, ESRRA, ETV3L, EXOSC3, EXOSC8, EXTL1, F2RL2, FAABTP, FABP12, FAM186B, FAM50A, FAM89A, FASTKD3, FBXW2, FCRL4, FDXR, FHL3, FIBCD1, FICD, FKBP4, FLII, FLT3LG, FNDC8, FOSB, FSCN2, G6PC1, GAA, GABARAPL2, GARIN5B, GATD1, GBP2, GBP7, GCSH, GDI1, GDPGP1, GFUS, GINS2, GIT1, GJA5, GLI4, GMPPB, GORASP1, GPANK1, GPR108, GPR142, GPR153, GPR17, GPR171, GPR22, GPRC5D, GPS1, GRIN2C, GRPEL1, GSDMD, GSE1, GTF3C5, H1-8, H2BC5, HCCS, HEMK1, HIF1A, HIP1R, HLA-DQB1, HLA-DRB1, HLA-DRB5, HMGN1, HNRNPA2B1, HNRNPLL, HOXA6, HRH2, HSBP1L1, HSD17B13, HSF1, HSPA2, ICAM3, ID2, IDH2, IDH3B, IDI1, IFI16, IGFBP5, IGSF22, IHH, IL12B, IL18BP, INCA1, ING1, INPP5E, INTS11, IQCN, IRAK1BP1, ITGB4, ITM2C, JMJD6, JOSD2, JPH4, KAT2A, KAT8, KAZALD1, KCNA4, KCNG2, KCNK15, KCNK18, KCNK4, KHSRP, KIAA1143, KLC3, KLF15, KLF4, KLHDC4, KLHL35, KLK11, KLK13, KLK14, KLK3, KLK5, KLK9, KMT5C, KRT15, KRT222, KRT33B, LCN12, LLGL1, LMNB2, LRP10, LRRC42, LSM7, LTB4R, LTB4R2, LUM, MAGOHB, MAMDC4, MAN1B1, MANBAL, MAP1LC3A, MAPK15, MATN1, MCM5, MED10, MED31, MEPE, METRNL, METTL23, METTL27, MEX3D, MICAL1, MIDN, MLST8, MMP17, MNDA, MOCS2, MORN4, MPND, MPO, MRGPRX2, MROH6, MRPL49, MRPS25, MRPS33, MTCH2, MTERF3, MUTYH, MXD4, MXRA7, MXRA8, MYH3, MYH7B, MYL12A, MYL12B, MYL2, MYLK2, MYO19, N4BP3, NAGA, NAGPA, NAMPT, NANOS3, NAT9, NAXD, NCF4, NDUFA11, NDUFB4, NDUFS8, NDUFV1, NECAB3, NES, NEUROD1, NFKBIB, NFRKB, NHERF2, NHLH2, NLRX1, NMS, NMUR1, NOP14, NOP2, NOP56, NOTUM, NOXA1, NRBP2, NSDHL, NSUN3, ODAM, OPRK1, OR2H1, OSR1, OXGR1, P2RY2, P3H1, PACSIN3, PAGE3, PARD6B, PDGFB, PDIK1L, PDZK1IP1, PEAK3, PEG10, PELI3, PER3, PERM1, PFKL, PGF, PHB2, PHF20L1, PHIP, PI16, PIANP, PIGG, PIGT, PIK3R2, PIRT, PKDCC, PLCD1, PLCG1, PLEKHG7, PLEKHN1, PLK5, PNLIP, POLDIP2, POLR2L, POSTN, PPP1R1B, PRKAB1, PROK1, PRPF38B, PRR27, PRR29, PRSS36, PRSS56, PRXL2C, PSCA, PSIP1, PSMG1, PSTPIP1, PTGDS, PTGES2, PTGS2, PTPN6, PWWP2B, PYCR3, PYROXD2, RAB26, RAB35, RABGGTA, RAD51AP2, RANBP3, RBCK1, RBP3, RBPJL, RESP18, RGS11, RGS16, RHOU, RNF166, RNF222, RNF44, RNPS1, ROGDI, RP1, RPL3, RPL37, RPS19, RPTN, RRP1, RWDD3, SACK1A, SAP30BP, SART3, SAXO4, SCML1, SCNM1, SCO1, SDF4, SECTM1, SETMAR, SFT2D1, SFTPB, SGSH, SH3GL1, SHARPIN, SHFL, SHOX2, SIGLEC15, SIK1, SKOR1, SLC25A22, SLC25A41, SLC25A45, SLC25A51, SLC2A5, SLC30A2, SLC34A3, SLC35F6, SLC38A12, SLC45A3, SLC49A3, SLC66A2, SLC67A1, SLC6A14, SLITRK6, SMC4, SMIM22, SMIM23, SMIM43, SMIM5, SMIM9, SNAI3, SNAPC3, SNN, SNRPG, SOHLH1, SOX11, SPANXN4, SPDYE4, SPIB, SPINK14, SRXN1, SSTR1, SSTR3, STATH, STMN1, STX19, SULT4A1, SUN3, SVIP, SYS1, SYT6, SYT8, SYVN1, TAC4, TAF10, TAF1C, TAFA3, TAGAP, TBXT, TCIRG1, TEKTL1, TEX2, TFAM, TFG, TH, THAP3, THY1, THYN1, TIGD7, TIMM17A, TMBIM1, TMEM129, TMEM220, TMEM273, TMEM80, TMIGD1, TMPRSS9, TMX1, TNFAIP1, TNFAIP2, TNFSF18, TNNT3, TONSL, TP53AIP1, TP53I13, TP53INP2, TRIB3, TRIM21, TRIM59, TRIM7, TRIP10, TRMT61A, TRPC4AP, TRPM5, TRPV6, TSEN15, TSPAN4, TSSK3, TTF1, TUBB1, TUBB2B, UAP1L1, UBALD1, UNC119, UTP11, VAMP3, VAPA, VMAC, VOPP1, VTN, WDR24, WDR90, XRCC3, YIPF2, YJU2, YTHDC1, ZBTB24, ZBTB49, ZC2HC1C, ZC3H12A, ZDHHC17, ZFHX3, ZFP28, ZFP41, ZG16B, ZIK1, ZMYND19, ZNF134, ZNF205, ZNF24, ZNF324, ZNF384, ZNF419, ZNF428, ZNF446, ZNF460, ZNF470, ZNF497, ZNF501, ZNF502, ZNF57, ZNF572, ZNF660, ZNF683, ZNF692, ZNHIT3, ZP4

Column: 12864_2021_7505_MOESM1_ESM.xlsx-Supp_T4_archaic_modern_human-Unnamed_8
Genes (331): ABHD14A, ABHD14A-ACY1, ABHD14B, ABLIM3, ABRAXAS1, ACSL4, ACY1, ADAP1, AIDA, AIG1, AKAP10, ALDH4A1, ALPK1, AMMECR1, AMPH, ANAPC10, ANKS1B, ANKUB1, ANO3, ANTXR1, AOPEP, AP5Z1, ARFGAP1, ARSJ, ASAP1, ASCC3, BAZ2B, BCAR1, BIRC2, BMP5, BRAF, BRD2, BROX, C11orf96, C12orf60, C2CD3, C4orf33, CAMK2D, CBFA2T3, CCDC158, CCDC33, CCR6, CD1C, CD81, CDC73, CDPF1, CENPP, CFAP58, CHCHD6, CHD3, CHRNB3, CKAP2L, CNOT10, CNOT4, COA1, COL10A1, COL12A1, COL20A1, COLGALT2, COQ8A, CORO2B, COX19, CRACDL, CSMD2, CUZD1, CYP26A1, CYRIB, CYTIP, DAAM1, DCAF8, DCTN6, DDX60L, DECR2, DENND2B, DLC1, DNASE1, DOCK11, DPYSL3, DST, DUT, DYNC1H1, DYRK1A, EDAR, EDEM3, EDRF1, EFEMP1, ELF1, ELOA, ENAH, ENOX2, EPB41L4B, EPDR1, ERBIN, FAF2, FAM117A, FAM177B, FAM185A, FAM24B, FANCC, FBXL13, FBXW7, FEM1B, FERMT2, FGF12, FOS, FOXH1, FRMD3, FRMD4A, FSIP1, GET4, GFPT2, GLRA1, GMPR2, GPR141, GSDME, HACD2, HADHB, HCST, HERC5, HLA-DMA, HLA-DMB, HNF1B, HNRNPA3, HSD17B2, HSPBAP1, ICAM2, IDO1, IFT38, IFT57, IGF2R, IGFBP2, IKZF3, INPP5A, INTS12, IRAK2, KAZN, KCNQ5, KCNV2, KHDRBS1, KIF15, KIF17, KIFAP3, KLHL31, KTN1, KYAT1, LAMB3, LAT2, LAYN, LEPROTL1, LMF1, LRFN2, LRRC2, LRRC23, LRRFIP1, MACC1, MACROD2, MAD1L1, MANBA, MARCHF10, MARCHF3, MAT2B, MAU2, MBOAT1, MCRIP2, MED26, METTL9, MGP, MINDY3, MKNK1, MMP24, MOGAT1, MRPL13, MRPS12, MRPS27, MTHFD1L, MTMR11, MUC5B, MYL4, NCALD, NCMAP, NDUFA1, NECTIN1, NFATC1, NFKBID, NHLRC2, NLK, NME4, NR1H2, NRIP1, NT5DC4, NTF3, NUP214, OXNAD1, PABPN1L, PALLD, PALMD, PAPPA, PBX3, PCNX2, PFKFB3, PHKB, PHLPP1, PITPNA, PJA2, PKN2, PLEKHG5, PMEPA1, PODN, POLD1, POLR1A, POU2AF1, PPP1R16A, PPP1R21, PRDM12, PRDM2, PRPF18, PRR29, PSD3, PTDSS2, PTEN, PTPN14, PXDC1, RAB28, RAB3B, RAB7A, RAP2A, RAPGEF3, RASEF, RB1CC1, RCVRN, REXO4, RFX2, RGS20, RGS3, RGS6, RHBDD3, RHPN1, RIC3, RLF, RNF126, RNF13, RNF38, RNH1, RPRD1B, RRBP1, RREB1, RXRG, SASH1, SAXO6, SCLT1, SCYL3, SEC24D, SF3B4, SFRP1, SH3BP1, SLA2, SLC16A1, SLC1A1, SLC2A7, SLC48A1, SLC6A15, SLC6A6, SLCO3A1, SLX9, SMTN, SOCS5, SPATA13, SPDL1, SPOPL, SRFBP1, SRPK2, ST6GAL1, STAC, STKLD1, SUGP1, SUN1, SUSD4, SWT1, TAF1B, TBC1D23, TBX1, TBXAS1, TCF7L1, TDRD7, TGFB2, TGFBR2, TGIF2-RAB5IF, TGM4, THSD1, THSD7B, TIFA, TM4SF4, TMEM117, TMEM237, TMPRSS7, TNFRSF1B, TNRC6C, TRAP1, TRAPPC2L, TRERF1, TRIM71, TRNT1, TRPM4, TRPM5, TSSC4, TTBK2, TTI1, TXNRD2, TYROBP, UBE2H, UPF2, UQCRH, USF3, USP20, USP54, UVRAG, VASH2, VPS13D, VPS53, VSNL1, WDFY2, WDR27, WDR3, WDR7, WWC2, XXYLT1, ZBTB34, ZDHHC8, ZFP64, ZNF367, ZNF516

Column: 12864_2021_7505_MOESM1_ESM.xlsx-Supp_T4_archaic_modern_human-Unnamed_9
Genes (315): ACAD10, ACAD8, ACOXL, ACSBG2, ACSL4, ADAMDEC1, ADCY9, ADGRL4, ADRA1B, AGBL1, AGO3, AHI1, AHR, AJAP1, AMMECR1, AMPH, ANKMY1, ANKUB1, ANO3, ANTXR1, ARFGEF3, ARHGAP19, ARHGAP5, ARHGEF38, ARHGEF6, ARHGEF9, ARSJ, ASCC3, B3GALT1, B3GNT5, BCL2L11, BCR, BEND2, BIRC6, C12orf60, CBFA2T3, CCDC158, CCN6, CCR6, CD81, CDC73, CERS6, CFAP46, CFAP54, CHCHD6, CHRNB3, CHST11, CLTCL1, CNOT10, CNOT4, COA1, COL20A1, COL24A1, COQ8A, CORO2B, CSMD2, CTNNA3, CUZD1, CYTIP, DCAF8, DCBLD1, DDR2, DENND2B, DIAPH2, DNAAF11, DOP1A, DPYSL3, DST, DUT, DYRK4, EDA2R, EDAR, EDEM3, EMCN, ENAH, ENAM, ENOX2, EPB42, EPPIN, ERBIN, EXOC6, F8, FAF2, FAM107B, FAM117A, FANCA, FANCC, FBXO11, FBXW7, FGD5, FGF13, FIRRM, FMN1, FRMD4A, FRMD8, FSIP1, GABBR2, GBP4, GBP7, GCNT2, GDAP2, GLI3, GOPC, GPATCH2L, GPNMB, GPR153, GSTCD, GUCY2F, HDAC4, HMGN5, HPGDS, HSD17B4, IDO1, IFT38, IFT43, IFT57, IGF2R, IKZF3, IL7, ILRUN, IMPG2, INPP5A, INTS12, INTS6, IRAK2, ITFG1, JADE3, JCHAIN, KAT7, KAZN, KCNQ3, KCNQ5, KCNT2, KIFAP3, KLHL31, KLHL6, KTN1, LAT2, LDHB, LEUTX, LGSN, LHFPL3, LINGO2, LMBR1, LMF1, LMNTD1, LRRC1, LRRC2, LRRFIP1, LTBP1, MACC1, MAD1L1, MANBA, MARCHF3, MED26, MEGF10, MINDY3, MKNK1, MMP26, MRAP2, MSH6, MTAP, MUC19, MYH13, MYL4, MYO3A, NADK2, NALCN, NCALD, NCMAP, NECTIN1, NELL1, NFATC1, NLK, NPNT, NR1H2, NRXN3, NSD2, NTRK2, NUP214, OSBPL10, OSBPL9, OXNAD1, PACSIN1, PALMD, PAPPA, PARM1, PCNX2, PDE1A, PDZD2, PDZRN4, PFKFB1, PHACTR3, PHKB, PHLPP1, PJA2, PKN2, POLA1, POLD1, POMGNT1, PRDM2, PRKCI, PRPF18, PSD3, PTEN, PTPN11, PTPN3, PTPRJ, PTPRN2, RAB28, RAD54L, RADIL, RAE1, RALYL, RAP1B, RASEF, RBM14-RBM4, RBM4, RBMS3, REXO4, RFX1, RFX2, RIC3, RIF1, RIMBP2, RIMKLB, RLF, RNF13, RNPEPL1, RPRD1B, RPS6KA6, RUNX2, SACK1A, SACK1F, SCML4, SCO1, SEC24D, SESN1, SEZ6L, SFRP1, SHOC2, SIRPD, SLA2, SLC16A1, SLC35F4, SLC4A10, SLC6A15, SLC9A1, SLIT3, SLX9, SPATA6, SPINK5, SPNS3, SPOPL, SRFBP1, SRPK2, SRRM4, STAC, STARD6, STKLD1, STOX2, SWT1, SYT12, TAS2R1, TBC1D24, TBXAS1, TCF3, TCF7L1, TDRD5, TDRD7, TDRD9, TENM3, TGIF2, TGIF2-RAB5IF, TGM4, THSD1, TLL1, TMEM108, TMEM117, TMEM179, TMEM237, TMPRSS7, TNFAIP8, TNIP3, TRDN, TRIQK, TRPC5, TRPC7, TRPM4, TSHZ1, TUB, TXNRD2, UBE2H, UBR2, UNC5D, UNC79, UPF2, USH2A, USP26, USP54, VIPR2, VPS13D, VSNL1, WDR3, WDR49, WDR5, WDR7, WDR93, WNK3, WWC2, WWTR1, ZNF236, ZNF420, ZNF516, ZNF585A
